Paper: PMC8456013
Gene lists read by software from the paper's tables and supplementary files (Rummagene). Names were converted to human gene symbols, whatever the organism studied; row order is not kept.

Column: BMRI2021-5584681.nxml--Gene
Caption: 3 (IFIT3), radical S-adenosyl methionine domain-containing protein 2 (RSAD2), and phospholipid scramblase 1 (PLSCR1) (**Table 3**)  Information of key genes in protein interaction network of GSE60993IFI44FFAR2GNG10CXCR2MCEMP1FPR2CLEC4DIFIT3RSAD2PLSCR1
Genes (10): IFIT3 RSAD2 MCEMP1 IFI44 CLEC4D FFAR2 PLSCR1 GNG10 FPR2 CXCR2

Column: 5584681.f2.docx-0-Gene
Caption: Supplementary Table 2: information of differentially expressed genes in GSE60993  Click here for additional data file
Genes (7): ITGB7 PLSCR1 VNN2 IFI44 FFAR2 MEGF9 RSAD2

Column: 5584681.f2.docx-0-Expression_level
Caption: Supplementary Table 2: information of differentially expressed genes in GSE60993  Click here for additional data file
Genes (10): GNG10 NCF1 CXCR2 EIF1AY MCTP2 MCEMP1 PGAM1 NAMPT CLEC4D GZMH

Column: 5584681.f2.docx-0-Expression_level_1
Caption: Supplementary Table 2: information of differentially expressed genes in GSE60993  Click here for additional data file
Genes (8): ACSL1 IL18R1 FPR2 ECHDC3 GZMK FCGR3B IRAK3 JUNB

Column: 5584681.f2.docx-0-Expression_level_2
Caption: Supplementary Table 2: information of differentially expressed genes in GSE60993  Click here for additional data file
Genes (9): ARPC1B IL6R IFIT3 JAK1 LYZ IL18RAP H2AC6 FOLR3 EOMES

Column: 5584681.f1.docx-0-Gene
Caption: Supplementary Table 1: information of differentially expressed genes in GSE29111  Click here for additional data file
Genes (55): FEV DNM1 IL33 BDKRB2 HES6 VMO1 POLL CABCOCO1 CFAP161 TMEM54 SMTNL1 TMEM95 SFRP2 FAM186A LOC100129098 WFDC1 IFNK CDC34 CRAT CDC14C FUZ TSPAN10 PAMR1 SMOX PLVAP FABP7 BDKRB1 TEX38 LRRC32 ITLN1 NKX6-1 EPS8L3 JAKMIP3 MUC7 NEUROG1 NYAP2 MAGEL2 NPBWR1 ABCG2 KISS1 CD274 C1orf87 ZSWIM9 PON3 SLC22A11 TINAGL1 PAQR9 LRRTM1 FRRS1 LIN28A TEKT3 ACTL8 HRH1 CPA1 EMX2

Column: 5584681.f1.docx-0-Gene_1
Caption: Supplementary Table 1: information of differentially expressed genes in GSE29111  Click here for additional data file
Genes (51): ZNF674 TRIM40 EHMT1 DIRAS3 FOXA3 GALNTL6 SLC25A41 TEX55 CABS1 CST5 KIF24 ACY1 PLSCR4 CCL25 TVP23A CLDN2 IFI27 ANGPTL8 LRRC23 PTGES3L KIRREL3 SEMG2 IFNA2 PNMA6A DYDC1 OLFM4 ORM1 MINAR1 ZNF132 COLEC11 MSTN NNMT LDHC PLPPR1 TBX4 GSC2 SCG5 NPM2 HS3ST4 ZNF683 CHI3L1 FGF23 GPR15 SERPINA9 FETUB DDX43 CYP2B6 STAR SAXO2 OR52A1 CATSPERD

Column: 5584681.f1.docx-0-Gene_2
Caption: Supplementary Table 1: information of differentially expressed genes in GSE29111  Click here for additional data file
Genes (41): MN1 ALOX15 F3 KIF26A TACR3 CCDC87 AFM ZBTB12 AKR1C4 MIA2 CYP4F11 SBSN BTBD8 GRPR SLC26A9 ARL9 TBL1Y RAI2 HTR2B SLC18A1 MAGEA6 TDRD1 CYP4X1 MYO18B DAAM2 SIAH3 C2orf15 HLA-DRB4 SRGAP2 ZNF417 GPR150 DSG1 DEFB108B ZNF474 GPR162 MAP7D2 PPP1R10 ETNPPL OPALIN POU6F2 MROH9
